Paper: PMC11894812
Source: Rummagene, which extracts columns of genes from supplementary tables. Genes are given as human symbols even where the study used another organism, and not in the table's order.

Column: v1.xml-Table_2-Top_50_Mutated_Genesa
Genes (49): APC, ARID1A, ARID1B, ASXL1, ATM, ATR, ATRX, BCOR, BRCA2, CCND1, CIC, CREBBP, CTCF, CTNNB1, DICER1, EP300, ERBB3, FAT1, FBXW7, FGFR2, INPPL1, JAK1, KMT2A, KMT2B, KMT2C, KMT2D, KRAS, MAP3K1, MED12, MGA, MSH6, NF1, NFE2L2, NOTCH1, NOTCH3, NSD1, PIK3CA, PIK3R1, POLE, PTCH1, PTEN, RB1, RNF43, ROS1, SETD2, SMARCA4, SPEN, TP53, ZFHX3
